Paper: PMC7118175
Gene lists read by software from the paper's tables and supplementary files (Rummagene). Names were converted to human gene symbols, whatever the organism studied; row order is not kept.

Column: 41467_2020_15423_MOESM4_ESM.xlsx-FIG_1A_TABLE_S2-Gene_Name
Genes (36): TRRAP, RASAL3, CSTF3, BMS1, FTSJ3, TAF15, PLCG1, ADGRG1, SMARCC2, DNMT1, SBF1, CLEC16A, MVB12B, PHRF1, IPO9, HNRNPM, HLA-DRB1, UCKL1, NUCLEOLIN, PPRC1, EP400, MTOR, MORC2, YEATS2, KDM1A, TAF1C, SRRM2, HLA-DRB5, UNK, HCFC1, INO80, TBC1D9B, PTGDS, ADA2, SUGP2, FLAD1
